Paper: PMC9654590
Source: Rummagene, which extracts columns of genes from supplementary tables. Genes are given as human symbols even where the study used another organism, and not in the table's order.

Column: plants-11-02848.nxml--Farmers
Genes (11): F7 F9 F5 F8 F2 MAMLD1 F3 F11 F12 ATP5PF F10
